Paper: PMC8329983
Source: Rummagene, which extracts columns of genes from supplementary tables. Genes are given as human symbols even where the study used another organism, and not in the table's order.

Column: nihms-1724132.nxml--Gene
Caption: were converted to cDNA using the iScript cDNA Synthesis kit (BioRad). Primers listed in **Table 2**  Primers for gene expressionIL-1βIL-6TNFαTLR4HMGB1MIFADAMTS4ADAMTS5MMP3MMP13ACANGAPDH (housekeeping)
Genes (10): ADAMTS5 ACAN IL6 MMP3 MIF GAPDH HMGB1 ADAMTS4 TLR4 MMP13
